Source: Rummagene, which extracts columns of genes from supplementary tables. Genes are given as human symbols even where the study used another organism, and not in the table's order.

Genes (1425): IMMP1L, XKR8, NDUFA12, VRK3, NR2C1, QRICH2, TGIF2-RAB5IF, MTG2, TAPBP, RPN2, DPH5, RGL3, ACP1, ASPH, ABCC3, HDAC5, MRPL43, KANSL2, KIF9, PLBD2, DHRS7B, ZNF655, RHEB, CCNL2, RECQL4, ENDOV, C12orf75, RPL36, ABHD12, PIH1D1, CAST, ELOVL1, TMEM175, SNRPB, SIDT2, RPS3, NPLOC4, RPL32, FLT3LG, CNPY3, IL32, MEF2A, APH1A, PTGES3, POLK, IRF3, TUBB4B, NUP85, EEF1D, CALU, APEH, HMGN1, KATNA1, SPC24, COQ3, ELMOD3, ADH5, IWS1, RBBP7, ZFAND2B, SCP2, IL11RA, HNRNPH1, LEMD1, TFDP1, MAP2K4, RALY, P4HA2, MTA3, ABCB9, TULP3, PLAAT3, ST7L, RPL10A, TM7SF2, TSKS, SLC2A8, TTLL4, PRSS53, ERI3, RBFOX2, MED24, TMCO1, SYVN1, MIX23, BUD23, MAP4K4, ARPC2, AKAP1, DNAJA3, PFDN2, UBE2C, FKBP2, CENPH, STOML2, TUBD1, LARP7, TPM2, APEX1, RIOK3, ZCCHC17, CCDC66, MDM4, RNPEP, FBXO6, RPL21, ATP5MC3, DNAJC15, BRPF3, C1orf50, UQCRB, SNX1, RAB5IF, PPIA, BABAM2, DDX5, CNTNAP3B, LGMN, RAP1B, IDH3B, IST1, ZNF428, PTBP1, TRIM5, RAB1A, RNF181, TROAP, DPY30, PRMT1, TMEM25, TPRKB, RBBP8, NIT2, MDM2, CSAD, SNRPD2, HERPUD1, TAF1A, KIF27, ANP32E, IDH3A, ZNG1E, MRPL52, PRMT5, ZRSR2, ZWINT, RPL10, MRPL13, FANCA, PACRGL, CLASRP, RAD50, CAPRIN2, SCPEP1, RPS15A, SAFB2, AUH, TOM1L1, ZNF385A, RIBC2, MIIP, POLR2E, RUVBL2, ARHGAP4, ALDH2, COQ5, UCHL3, TFRC, NUDT5, PDXDC1, ATP5MC1, LSM3, IFTAP, CASTOR1, PRPF38B, FBXO3, AP3S2, TBXAS1, PRPF3, PRRC2A, CS, NANS, RCC1, TPM1, ECI2, FRMD8, ADGRF1, ALG3, RNF167, SPINT1, HPSE, NUDT22, SF1, PPIL3, PNPO, BAD, LLGL2, PRUNE1, GRINA, ELP3, TSPAN6, IL17RE, TMC4, KLK8, FAM184A, YARS1, CCT4, ADSL, GPAT2, ARMC10, SETX, EZH2, GOLT1B, AAMDC, PABPC1L, KIF23, EMID1, LYPLA1, DGUOK, NUP88, HDAC8, FAM177A1, ZSWIM7, SLC66A2, EIF2S2, ATG4B, ZNG1A, ENTR1, PPP1R1C, DERL2, MRPS15, TOP6BL, CCM2, ZNF235, MASTL, ACAD8, MCRIP2, UROS, ETV4, RNF4, CC2D1B, PLAGL1, AKAP8L, NLRP2, GSTO2, MGST3, RAB10, RELA, PPP2R5C, ALG9, GRN, PYCR1, LTBP4, NEURL1B, MLH1, RPL18A, SRRT, FDFT1, PHC2, ATXN3, FPGS, GSTP1, GALNT18, SPINT2, SPATA6, HAUS2, ARPP19, ITGA7, DGKZ, TBC1D22A, TMEM87A, MRPL18, MAPKAP1, SSBP4, TMEM147, KLRC2, PDLIM7, LY6G5C, PTPA, ARMH4, DAP3, NAA60, GPATCH2L, RNPS1, FXYD5, IFT122, TMX2, MOCS2, KYAT1, ERCC1, RABL3, MYBL2, ESRP1, EMC3, NT5C3A, PDCD2L, TP53I13, CLEC4A, TINAGL1, CDH1, PIGU, GADD45B, PDE8A, SF3B3, ATP6AP1, MTUS1, KLC4, TYK2, MAGOH, DTYMK, SLC25A32, RPSA, CDK10, DEDD2, GTPBP10, IZUMO4, PSMA5, COMMD4, LINS1, RPAIN, ERMARD, IQCK, CD44, TEAD4, GIT2, NUP214, SLC4A2, DONSON, KNSTRN, CCAR1, ABI1, SYNE4, MAP3K8, SNRPD3, CIAO2A, METTL6, C1QBP, SRSF3, HMGN3, PRMT2, SPIDR, AKR7A2, ELMO3, AFMID, NAA38, ADGRE2, DEPDC5, WDR25, GIGYF2, TIMM9, CYBC1, SULT1A1, TMEM259, FBLN1, HEXD, DNAJC10, ANKRD11, ARFGAP2, DNAAF3, TARDBP, RAC2, SEC16A, FNTA, NEDD8-MDP1, EMC7, HAUS4, FTH1, MRPS6, ABCA7, CCT2, MACROH2A1, PTER, GPI, SEC14L2, RSRC1, BARD1, NT5C2, HLA-C, EIF2A, ADAP2, AGFG1, ZNF721, UEVLD, ACHE, CDKL3, EZH1, FGGY, DUSP5, WDR83OS, PHTF1, TPD52L2, SOD1, NF2, QTGAL, ATP5PB, UBA2, CLK2, DHDDS, PSMA4, FRMD5, ETFA, MRPL4, IRAK1, TMEM126B, ASCC2, MUC1, NSRP1, TECR, ZBTB17, RPL18, SLC25A26, TMEM205, GYS1, SGK1, ETFB, MEGF6, ANAPC16, ZNF561, MBD2, ESPL1, SLC37A3, ABCD4, ITGA3, DGLUCY, P4HA1, PPP4C, ATP5MG, LDHA, DNM1L, SLC25A17, TRIML2, CLK1, RNF2, ZNF480, ALG13, EIF3K, EPS15L1, CBY1, BIN1, NDUFS2, PIR, TC2N, ANXA2, ST3GAL3, BSDC1, GTSE1, TRIO, HNRNPC, BIK, FCHSD1, YTHDF2, SNF8, PFKM, RBMX, FUBP3, GNG5, RUSC1, MPDU1, RAB22A, COA1, MST1R, SIL1, KLHL17, ZNF559-ZNF177, COPS7B, DYNC2I2, NDUFB3, TEX264, TBCD, NAGK, IDH3G, HBS1L, FRG1, GSR, EXOSC9, HES2, TSPAN4, HARS1, ST6GALNAC2, MLPH, SNRPD1, PMF1-BGLAP, EEF2KMT, DECR2, UBA52, TRIM41, C6orf52, RPL17-C18orf32, DHRS11, NT5C3B, RER1, ASL, MILR1, ATP5PD, CLK3, RPS25, ERP44, LRRFIP1, YWHAE, PCNP, BRD8, CASP8, GGA1, SLC25A35, PILRB, PRELID1, EIF5B, POLG2, MPC1, PHF20, R3HDM4, CHEK2, FAT1, BAG6, ACTN4, HMCES, MKKS, RANBP10, NUMA1, ILKAP, AP3D1, LHPP, GNPTG, DHRS4, FANCG, NBR1, CKLF, SMCHD1, NMU, NCOA6, CDC123, EXOSC8, SLC25A23, WDR41, SLC35D4, TRIM28, BID, ALG8, MICA, SEZ6L2, ATAT1, CEACAM19, LRRC20, CYRIB, TP73, ZC3H14, ARVCF, CNDP2, UBL7, PPRC1, HMGA1, NSMF, SLC39A9, MANBAL, PITPNC1, ANKRD54, GTF3C5, MTFR1L, SLC75A1, DNTTIP1, EML2, MFSD8, ITSN2, SLC71A2, IDE, METTL16, USH1C, LPCAT3, ATAD3A, DPM1, ST3GAL6, RBX1, EIF3M, CARD19, MVB12A, TNFRSF18, ATP6V1B2, POLR2J3, HJURP, ELOC, CHID1, ADCK1, CIAPIN1, MAN2B2, CD40, CSPP1, ATP5MF, NDUFA7, PER1, TSLIG1, SAXO4, AHSA1, DESI1, CIZ1, RPLP0, HBG2, NDUFS1, NBPF12, SPPL2A, LRRC23, EXO1, DOCK6, PTCD2, NOP53, PEMT, ZC3HC1, RBM34, RPS11, DMKN, PML, PLA2G4C, IFT38, ISYNA1, OGDH, ARIH2, RAD51C, HBE1, UQCC1, MED27, TRPM4, WDR45, ATP6V1F, BRSK2, NOP56, SSBP3, FASN, ACYP1, PARN, TSLIG3C, CTTN, ALDOA, QTMAN, SCRIB, MCOLN3, POC5, ILF3, DNM2, MINDY3, RRM2B, ANKS3, HNRNPA1, SYMPK, RPS18, UBE2F, PYCR2, HNRNPDL, SLC25A30, RAD51D, HM13, GMPR2, PPA2, MSRB3, GCOM1, AURKB, ZYX, MEIS3, PTK2, TAF1D, ZMAT5, MTHFD1L, LUC7L3, ZFYVE27, CBX4, SNW1, FBXO22, UBXN11, AGAP4, AP2M1, RPL35A, PNPLA2, MAP2K3, TRMT10B, NMRAL1, ST20-MTHFS, DYNC1LI1, BTBD2, USP14, BCL2L13, CSNK1D, PKN3, CCT7, CTU2, NDUFA10, LIG1, PARD3, BCL2L2-PABPN1, DDAH2, PDLIM2, PKD1, EPB41L2, MKS1, CNIH3, SNRNP70, POMGNT1, SERF2, LGALS1, ZNG1B, SMC4, PARP12, NUP43, OCIAD2, CSF2RA, HMBS, P4HB, MTCH2, GRAMD2B, EIF4A1, IKBKB, SLC3A2, TMCO4, ARHGEF4, SUN1, MSRA, COPS8, MRPL22, DLST, CPNE7, DEK, TSPAN3, UPF3B, RNF10, AP3S1, MOSMO, PFN1, GOLT1A, BORA, RANBP3, LDLR, C9orf85, DPP8, ZFAND3, TBC1D31, PDE9A, LYRM1, LMF2, CD46, MPPE1, PPOX, ANKDD1A, KIFC3, PHYKPL, VDAC2, GABARAPL1, TRNAU1AP, PGAP2, RMND5B, ZNF695, CCDC117, NUCB2, PSPC1, KIAA0319L, B4GALT4, CD151, BORCS8-MEF2B, COL13A1, AKIRIN1, TMEM14C, CRLS1, PARK7, TMEM267, TTC1, RAB18, CCNC, IFI27L1, MRNIP, RAD51, MBNL1, WBP2, ALG5, VEGFA, RABL2B, BKGD, CD99, MPV17, SFT2D1, DUSP22, FAAP20, COX10, PFDN5, PPIH, WDR53, RETREG3, ARIH1, SLC29A4, HDDC2, NUCKS1, BOP1, CAPN15, SIGIRR, NEIL2, ZFPM1, APP, IMPA1, SAP30BP, RFT1, SMARCE1, MYL6, ACTR10, ATP6V0A1, TMEM52, SFI1, LONP1, UBL5, RABGGTB, NAA20, LSM14A, MTHFSD, OSGEPL1, RGS10, PAM16, ZNHIT1, LTBP3, INTS10, TNNT1, TEDC1, WIPI2, ST3GAL4, RSRC2, G6PC3, ACO2, ITGB5, DDX19A, MYDGF, CMC2, KCTD17, PSMC2, TANGO2, NDUFA3, EXOC7, TRA2B, FLOT1, ABHD14A-ACY1, CNKSR1, ROBO3, PEX11G, TMEM184A, MAPK12, CTNS, LDAH, ANAPC11, RAB6A, PNO1, SRSF6, HAUS1, ULK3, MEF2D, TMC5, STX10, NDUFA13, PPP1R12A, ANXA1, ATP7B, MRPS31, BCL2L11, PKM, SCAMP1, NGLY1, DEAF1, ACAT1, SSR4, MTERF4, ABCB8, EFTUD2, CCDC57, SERGEF, RPS2, SLC22A17, GIPC1, PPP1R1A, METTL26, MDFI, RAP1GDS1, EIF3I, RPL26, ACADVL, SGSH, SH2D3A, LTAP1, XRCC6, ZNF346, MRPS18C, ZMYND8, SLC6A8, DBNL, ATP5MJ, VARS1, SYTL1, ATP5PF, HNRNPAB, FABP6, RFC2, ATF2, PSORS1C1, NDUFS4, GRIN1, RUVBL1, FKBP8, BCL7B, SPCS1, HSD11B1L, NUSAP1, NQO1, SLC35A1, FYN, PNKP, TNFRSF25, XPO1, CDH24, FBXL6, NOSIP, PSMF1, RBM23, PTGES3L-AARSD1, VPS26A, TATDN3, TMEM50A, UPF3A, COPE, PCID2, PMS1, MTX2, RPL27, MAN2B1, ENKD1, FBRSL1, GPR108, CDC26, UQCRH, EIF3L, IL1R1, COMMD6, SREK1IP1, PRR13, TRIT1, GUSB, ALKBH3, POP4, COPS3, JTB, JPT1, RPL13, FASTKD4, AARSD1, TAF12, FXR1, NUBP2, KCNIP2, NPRL3, ANXA3, SENP6, ETHE1, OGFOD3, CD164, LRP5, WIPF2, IL12A, PLCG1, RRP12, TMEM106C, PSME3IP1, KLHL2, TCF3, MIB2, DRC4, SH3GLB2, SLC7A6, TMEM14B, ANAPC5, PHF10, ANKMY1, STRADA, BTG3, METAP2, COQ9, TTC23, CPOX, FAM228B, PBRM1, TGFB1I1, VPS28, PMM2, LRWD1, NOC2L, ELP5, POLR1C, ACAA1, METTL27, GTF2A2, TSC22D4, TTC8, CRELD2, MAEA, RABEPK, PPP3CB, TMEM225B, FOXRED1, PGAP3, ABHD14A, ACADS, ACY1, DYNC1I2, P4HTM, AUP1, SLC25A3, LSM4, ADAM15, METTL5, RUFY3, KLK6, HNRNPM, CHD1, CDK5RAP3, CARS1, IL17RC, CDC45, DDB2, TNRC6C, ARL16, TCF7L2, FLOT2, MRRF, POLDIP3, RPS6KB2, CUTA, MAPK8, UQCC2, SLC25A39, DAXX, BSCL2, ZNF195, ARHGEF1, EIF3G, CAT, SFSWAP, SLC35B2, HACL1, POLB, ERGIC3, MRPL48, YIPF2, LYPD6B, ATAD1, ENOSF1, ELOF1, INTS9, EDEM2, PACC1, YY1AP1, TPST1, HPCAL1, TMBIM6, HDAC11, SLMAP, MED6, NASP, BCL2L1, KCTD10, USP21, PAQR6, TYMS, RPS21, TRIM37, MICOS10-NBL1, TCF25, NME1-NME2, FAM219B, DYNC1LI2, PSMD1, ALKBH6, ATPAF2, GPR137, REV3L, NAXD, AP3M2, VAPB, SMIM7, CNN2, GTF2H3, AURKA, PTS, MTDH, CCND3, SLC50A1, GCDH, MTMR14, TCEANC2, FNBP1, NUDCD2, ARPC1A, DCXR, KCNQ2, AMDHD2, SETD4, MND1, PSPH, COLEC11, PRMT7, CYBA, SYT7, PSMD9, PRDX5, SPG21, ACTN1, PHB2, PAPOLA, FXYD6-FXYD2, BCL7C, GMPR, CDKN3, LARS1, REEP3, COPZ1, ACOT7, CACNB3, ARPC1B, PHF1, MFF, CHCHD2, PTMA, ECD, MFSD2A, ALDH7A1, CCNB1IP1, HEXA, TNIP1, FKBP1A, GRIPAP1, VEZT, PSMD2, DLG1, PNPT1, SPATS2L, AP2S1, RMDN3, IRF7, ARHGDIA, TSGA10, TPRA1, NDUFAF6, PSMB6, YAF2, PRKAG1, NOP16, CTDP1, ZNF562, PRPSAP2, SKP1, MGLL, TSPAN17, EPN3, PCCB, USP10, OIP5, RBM39, NFKB2, ZBTB35, TTC4, LRRFIP2, DTNB, HSF4, MRPL38, IPO13, EXOSC1, CLN3, RILPL1, DCTN6, DHDH, H2AZ2, LETMD1, GLIPR2, SARNP, BAX, DDX11, DEF8, ATOX1, IL15RA, PRKCSH, GSDMB, BBS1, C1orf35, RPS19, KRTCAP3, TACC3, LSR, RABEP2, TFDP2, MOK, HSPBP1, HUWE1, SUGP1, RHBG, UBE2G1, DENND5A, PREPL, TAF1C, SFPQ, PITPNA, ZNF821, RAD54L, M1AP, MUTYH, IL20RB, DRG1, HNRNPA3, CEP76, RPL7A, NARF, CDK7, SRM, THADA, L3MBTL2, MTHFD1, PSME4, JAG2, PSME3, FBXW4, CHD2, PFDN6, PRR5-ARHGAP8, SPNS1, NICOL1, TBC1D15, MSLN, MTA1, ERH, DAB2, TMEM98, NIPBL, PPM1G, PLOD3, ANKRD13A, CBLC, RHOA, LOXL1, KANSL3, FGFR2, ACD, CENPN, XPNPEP1, RMC1, EIF3E, NMT1, GNPAT, BAIAP2, RTF1, FLAD1, MPRIP, SIRT2, TOM1L2, LUC7L, MAPK14, CPNE1, ADCK2, NDUFA8, CWF19L1, SPOP, NVL, TMEM38B, DAGLB, DAZAP1, RPL37A, SPRYD3, UBAC2, PAX8, CLIP2, PSMD4, SUMF2, ECHDC2, NDUFA5, RMDN1, LRR1, ELP2, COPS6, VMP1, U2AF1, SIRT6, STAU2, LIPH, KLHDC4, SUGP2, NAAA, EI24, RHCE, MCCC1, RNF8, PPP2R3C, HK1, RABGGTA, REEP5, STXBP2, RPL11, RPS9, ZSWIM4, SCFD1, NUBP1, DTX2, GPHN, AGER, ZNF268, RAD17, HFE, CCDC88A, DPH2, PSMA3, GEMIN2, VEGFB, GATB, SENP7, CARS2, TEAD2, BABAM1, EIF3H, YIPF4, TTF2, TNRC6B, PFKL, RBM42, ACADM, TXNRD3, INO80C, ATP5F1A, MELK, NFYC, SDF2, MBD1, CKLF-CMTM1, STAC3, TM4SF19, HNRNPA2B1, YIF1B, CASK, GNAS, CNOT2, HERC4, ATE1, ARL1, APH1B, HRAS, BLVRB, SRSF7, FGFR1, CMC1, STX4, CLDN15, NUP54, CLDND1, MLH3, NRDC, SLC35A3, TIMP1, CFAP69, GSTZ1, TMEM161A, LSM14B, MRPL55, NAP1L4, NPRL2, SAXO6, RAB5B, KRIT1, RCAN3, SEC11A, BTN3A2, KATNB1, BTN2A2, GABPB2, CPNE2, GCSH, MIS18BP1, MPHOSPH6, DIABLO, HMG20B, ILF2, CEP43, RFX2, NDFIP1, MNAT1, POLR2G, POLD1, SPG11, BAZ1A, TRA2A, SAE1, DDX3X, DNAJB6, DNPEP, ADAM9, HAT1, UBE2K, ZNF322, AMBRA1, TIMM50, AIG1, SNRPA1, ULK2, RELCH, TARBP1, CPSF4, ISY1, DPP7, SSB, SH3GLB1, DHRS4L2, HPS5, SYNJ2BP-COX16, PRPF19, SLC25A33, SENP3, HDAC10, TOLLIP, TFPI, RANGAP1, TK2, NR1D1, FAS, BECN1, PSMB3, PIGF, GPX4, NME1, FADS3, PLGRKT, COX6C, MSH5, CNOT8
Column: Data_Sheet_1.xlsx-S_Tab2_MXE-geneSymbol
Caption: μg/ml of the extract, followed by RNA extraction, and RNASeq and differential gene expression (**Supplementary Table 1**)  Click here for additional data file

Genes (2165): HDAC10, GRIN2C, ENO2, DEDD, PROSER3, ARFGAP1, DVL2, NSMF, HSF4, ALYREF, GBA2, UBE2I, SLC7A6, GET4, ERCC1, NAPRT, CCDC14, POLR1C, KCTD13, ESPL1, PABPC4, DHX57, SH3BP2, OCEL1, BIRC5, GCA, MAP3K6, ANKHD1, BMP1, GPS2, WDR81, PFDN5, UBXN11, DNHD1, NAA40, BAZ2A, AUP1, VPS11, MAN1B1, PLEKHG4, ZFPL1, EIF2A, SNRPA1, RNF214, MUS81, PSMA1, UBQLN1, PGAP2, FXYD3, RALGDS, LIMD2, PFKM, MMS19, CHD4, PHF19, SLC3A2, MROH6, TROAP, MRPS7, FZR1, CLPTM1L, ZNF593, B2M, MARCHF6, ATF3, JMJD7-PLA2G4B, UPF1, GPX4, MZF1, TUBA1B, MCM3AP, TRIM28, MLF2, TSEN34, RNF126, KRR1, PTPRM, NOC3L, BHLHE40, DZIP3, NAT9, MTPAP, RSRP1, SPHK1, HYOU1, SEPTIN5, POP5, KDM5D, CALR, MPP2, TMEM94, CHD2, ARHGDIA, TMEM59L, SRSF7, NFKBIA, HMG20B, NDUFAF7, ATP5F1D, TSPAN4, IRAK1, NIP7, MAT2A, UGP2, F11R, ANXA6, PCGF1, EXOSC9, LPAR2, LRRC41, KIF12, PCYT1A, EEF2, PSRC1, CAPN10, MSRB1, TKFC, COX19, VWA7, TXNRD2, NUP35, SIRT2, FBL, STARD3NL, ZNF335, EPCAM, CHRD, ALKBH2, FTH1, DLG1, NRM, TTC31, PMF1-BGLAP, RBM5, SLC38A7, CD79A, DUS3L, PTGES2, EIF2B5, ANXA5, GLYR1, RPUSD3, ZBTB17, NPM2, MYRF, GSDMB, DYNC1LI1, ELOB, ATXN2L, CRIP2, TRAPPC6B, INTS3, KIAA1217, LTA4H, ITGB1BP1, RAB26, L3MBTL2, HES6, SNRPE, SETD4, NSD1, RPS21, PNP, DDX23, SLC25A23, UBE2Q1, ARHGEF40, YARS1, ADARB1, PLK3, ASIC3, ANO9, P3H1, SYTL3, SEC14L2, MRPL52, NR2C1, RPS12, XRCC1, CXXC1, ZZZ3, EEF1B2, CLK3, ACVR2B, TGOLN2, DCAF7, VMA12, DNAJA3, UBE2T, ZNF3, NAP1L4, RNF181, SHFL, PLPBP, SMARCC2, PREX1, DBN1, HDAC6, TEPSIN, C1orf174, LARP1B, HK1, CYBA, TMEM25, OCIAD2, NDUFV1, ROBO3, ORMDL1, MRPL28, HLA-C, MAGOHB, GGA3, DCTN1, PRMT1, FCSK, PPP1CB, MT1X, SMYD2, NECAP1, CDK18, TEDC2, XAB2, XPOT, PORCN, GPAT4, PSME2, UCKL1, GLG1, RPL26, PHIP, APBB1, YJU2B, KIF22, DCXR, TCEA2, ENKD1, MOB2, MRPL38, SYVN1, ASXL1, FXYD1, PRKAG1, PIEZO1, SEC14L1, ABCB6, CGB7, WDR46, VDAC2, PPP5C, SBF1, TMEM129, PAF1, TCOF1, SHISA5, RNASEK, CNPPD1, RPL17, DNAJC2, CUTA, AP5Z1, RPL37A, ACD, AMT, SNAPC2, EBF4, ARHGAP45, ANKRD13B, ARID5A, OBSL1, CPNE2, CPSF1, DERL2, RPL27, THOC6, ABCA7, CSNK1D, CCP110, FTSJ3, MAP2K2, RIOK1, TRIOBP, RASAL1, ARTN, COMMD3-BMI1, ARHGEF18, CCDC90B, TPCN1, NSMAF, RASGRP2, PRR11, DHX9, ARGLU1, KCNH2, HLA-F, COMMD4, DUS1L, PSMC3IP, THUMPD1, TRIP10, PYCR1, DDX55, ATPAF1, SRSF5, GTPBP4, NECAB3, RABGGTB, TMA7, CLPP, METTL26, MDK, ARAP1, GTF3C2, CAPN2, FKBP2, ECI1, C1QTNF6, PLXNB2, VCP, CCHCR1, HERC5, CD82, CROCC, PTPN6, TMEM79, MEGF6, EED, POMT2, ZBTB7B, BRD9, RFNG, CTDNEP1, FGFR1, SSB, GRINA, AMD1, PRRT3, WAS, MAP4K2, YDJC, SKIC2, TCF3, EWSR1, QARS1, HDAC1, HEXA, SNAP23, RNF215, LOC102724159, MFF, ZGPAT, UNC119, STOML2, GALT, DDX17, SLC22A5, CDCA7, LIMS2, IRF7, RBM10, PYCR2, AZIN2, ELF3, USP21, GAPDH, GNB1L, NEK9, PTTG1, ACP1, WDR55, RNPC3, WWC1, TMEM175, UFD1, RPS2, TACO1, GPI, NDUFA3, PBXIP1, MIIP, RMND5B, CCS, BTNL9, WDR97, CREB3, SSR4, MT1E, HYI, ADAM9, NKIRAS2, P4HA2, PLEKHG3, DOCK6, DDX46, NDUFA13, VPS13B, DHX8, MBD1, ALS2CL, PTPN21, TAF9, NOL3, HEXD, MYL6B, CHKB, ERBB3, PCYT2, USP16, CACNB3, WDR90, SYMPK, UBE2D3, GOLGA2, ATG16L2, RRP12, BUD23, REPS1, C11orf98, RPS4X, MCRS1, IARS1, LYPLA2, PGAP3, CDK1, EIF4G2, HSPH1, BEST1, GNB2, GAS2L1, ACTA2, CARS1, PPDPF, FSTL3, OS9, STAT6, TUBB6, ING4, PIGQ, RIOK3, PLD2, NUP62, GABARAPL1, KDM5C, ZSCAN31, HEMK2, MATR3, GATD3, FAAP20, FDPS, YIF1A, METTL3, PSMD11, DCBLD2, RBM8A, FNBP1L, PTCD3, XPO5, PLEKHA1, GPRC5C, DPAGT1, RNF220, MFAP2, TPR, HSPA9, TMEM132A, SETDB1, CASP2, SPSB3, ITPRID2, ATG13, SEC31B, CPNE3, CENPX, SELENOS, F12, NPHP3, PHF20L1, INTS11, SUN1, THAP3, GNL3, IQCC, MANBA, NIT1, ARHGAP4, CACNA2D2, PSMD4, PLSCR3, SMARCE1, MED13L, MAEA, WDR12, PSMD8, TRA2A, METRN, TRAPPC4, MRNIP, EFTUD2, PIP4P1, NR1H2, DDX47, CLIC3, B4GALNT3, LLGL1, SLC25A39, MICALL2, RPL32, PRCC, PEX1, ACAD11, JMJD8, PLK2, ADPGK, CC2D1B, NCKIPSD, MSL1, ANAPC5, SLC25A37, SLC37A4, NIT2, TNNT2, RPS25, MCRIP2, EPHB6, SETX, SCARB1, DDX39A, HADHA, VEGFA, PNPLA6, MAN2B1, DMPK, DDX5, HNRNPA1, PLEKHM2, RPS27, VPS37A, ADA, REC8, LTC4S, TPP1, TMEM179B, ZNF653, ITGA2B, NOTUM, UROD, RPGR, COPS3, NDUFS2, SMIM7, LAT, NELFCD, COQ8B, CDK5RAP3, NOB1, NDUFB10, FAAH, RPS26, ZC3H14, THOC1, PKD1, RWDD2B, POMGNT1, CD74, DAP3, FAM241B, RPL13, SLC35A2, GGA1, C1D, BLTP2, ARRDC1, GATD1, ECHDC2, C20orf96, TSLIG3C, TINAGL1, GGT1, CFAP20, YBX3, PPP1R16A, TNFRSF10B, ITSN2, DDX24, ORC2, DMTN, PSMD12, XPO1, ATP2C2, PMPCA, ZDHHC5, CLUH, VIM, SPEG, H3-3B, DHX37, PITRM1, TSLIG2, PAN2, GMPPB, PSMB4, RPS11, MORF4L1, ABHD16A, MYO18A, SH2D3A, GLI4, BTN3A3, NUMA1, HMGA1, PRIM1, INPP5E, RHOC, BECN1, MXD3, CSNK2A2, UNC50, LIG3, GGA2, SELENOW, WHR1, PGGHG, CTPS1, SF1, TSPAN1, KAZN, SGK1, PINK1, KLHDC4, EIF5, RRP8, SLC2A6, ABCC10, NPAS2, NABP2, CDK2, TSEN54, SLC26A6, NOP53, WWP2, TRMT6, BOC, CCDC150, CAD, LAMP1, ATF4, PDIA4, CCDC57, PCSK4, CARD19, HNRNPC, HLA-DMA, COX4I1, BCKDHA, PHF1, TOMM40, EIF3M, TPM1, TUFM, PRPF38B, CORO7, ACP6, NPR2, SHMT2, FANCA, ZYX, MTO1, SNRPB, CLU, SSH2, TMEM41B, DGKA, BCS1L, SPATA20, HNRNPH3, NPM1, MIB2, HNRNPH1, CAPRIN2, SERAC1, OXA1L, WRAP53, SIRT6, CCNB2, TPRN, SSBP4, RELB, MAD2L2, PRPF31, PDZD7, TSNAXIP1, ZDHHC4, EXOSC2, NDRG4, DDB2, MCM10, RPRD1A, PRPF40B, APEX1, SUN2, MRPS22, RNF167, SLC75A1, SNX15, AKT1, TSTD1, RDH13, USE1, TNFRSF25, TRIP6, NCOR2, TIAL1, POMT1, RELT, RPL27A, YIPF3, COP1, EEF2KMT, MCOLN1, FLNB, ITFG2, SLC33A2, GFUS, EPHA1, DDX27, REX1BD, ELMO3, MIF4GD, STAMBP, CCDC28B, MFSD12, ADGRF1, RMP64, MDP1, VARS2, NUP88, PPP1R18, FDXR, PICK1, DNTTIP2, ATP13A2, FAHD2A, PCBP4, STING1, NDUFS8, ARF5, GON4L, URM1, DXO, WDR45, PTPRF, DEK, RPS6KB1, POLR2F, GLYCTK, TUBGCP6, RPS3, C1QTNF12, DYNC1I2, HSF1, POLR2G, ZNF215, GSTK1, PSMG3, SLC4A11, AGER, LRPPRC, ITGAE, ABI2, ITGA7, PIGP, CDK10, NR1H3, DNMT1, SLC4A2, CCDC159, RGP1, GRSF1, INTS8, CARS2, MOK, SLC41A3, MED23, INVS, CSTPP1, FBXO2, EIF1, LPCAT4, RPL35, SLC52A3, IRF3, TATDN1, FBXO9, HSPG2, SLC38A10, HRAS, UNC93B1, TCF25, NOL11, RBM6, LMF2, STX18, FYCO1, LSM7, RBM45, C8G, DHX38, NDUFA10, TSEN2, MAPKAPK2, GIT1, TMEM141, ERCC3, RELA, LPIN3, C21orf58, MACF1, AHCY, RPS8, RPS18, TMEM91, FCHSD1, KLHL17, EFNA1, RGS2, PFKL, NOC2L, CDC42BPG, PRRG2, RRAS, PPIE, CERS4, MAGED1, CTU2, TRPT1, HES4, ARHGAP35, EMG1, NELFE, PWP2, CORO1A, HTRA2, CPT1B, MTCH1, MPDU1, SLC2A4RG, WDR11, PRICKLE3, MAPK7, NPEPPS, IL11RA, PHPT1, USP5, TJAP1, DGCR8, DBNL, ARRDC2, NUP160, PACS2, LUC7L3, SMARCD3, NR2C2, ITGA3, SAP30BP, LUC7L, SLC16A3, CNKSR1, ZPR1, FAM133B, CENPT, POLM, MUTYH, GCH1, DDX39B, TUBG2, TBCA, CLK1, NUP85, HNRNPA2B1, DNPH1, SLC39A9, GTF2H4, PSMC6, RBM39, LMNTD2, MRPL4, MOV10, GDPD3, RPL18A, BSDC1, MAP3K7, IL32, FIBP, BRMS1, PIGS, PPP4C, MFSD2A, SHKBP1, ARHGEF1, HAUS5, ZBTB21, STK40, NDUFV2, CCNDBP1, RXRB, ASPSCR1, PIAS3, EEF1A1, NCF4, ALPK1, MEN1, TFAP2A, NDUFS7, PARP1, LPCAT3, DMKN, NUBP2, S100A13, GBA1, H2AZ1, HACL2, METTL25B, EEF1D, SPRYD3, PPME1, TMEM42, ADGRE5, CKB, ARHGEF19, STX4, TBC1D10A, RPL30, ZNF655, DNAJC4, POLR2I, RP9, HDAC7, ANXA3, ARHGEF17, MED10, YIF1B, PLCD1, HSD11B1L, RNH1, RPS27A, PPIL2, ACADVL, ZNF232, LDB1, CLN3, TDG, UAP1L1, PELP1, ADGRB2, DDX56, SRP14, PRAME, RPL10, NUP54, ABTB1, DYNC1H1, RGL3, KLC1, RBBP7, DDX19A, RRM2, RCHY1, IFT22, IMP4, BDH1, CRIP1, ARL16, DDX11, AP1G2, AMDHD2, PPM1M, ELMOD2, ZNF789, ITIH4, CEBPZOS, LRRC51, CHTF18, PTPN18, ZSWIM7, TYK2, MMAB, USP20, HINT2, ANKRD52, PXMP2, COQ6, PRG2, TTLL3, FBRSL1, RPS24, TCF7, OLA1, MICAL2, ATAT1, HEMK1, ISYNA1, ADAMTS10, BPHL, RBM3, KLRK1, POLG, RPS7, ZFAND1, INO80E, SEPTIN4, SNRNP25, KLHL35, GPAA1, MLKL, MUC1, PLXNB1, CDCA3, TSPAN17, DVL3, EXOC3, CLK4, SUGP2, MYL6, NUDT17, RPLP0, MICU2, DSN1, FXYD7, PPP2R3B, KRT19, ZNF37A, ZC3H18, NGDN, KLC4, PTMA, NAGS, GPS1, SNRNP48, ITGB4, POR, RPS3A, TM7SF2, SFT2D1, CCDC78, MPPE1, PIN1, FLAD1, AFMID, GSDMD, RPL18, LMNA, GTF2F1, RBIS, P2RX4, C6orf136, UBC, MRPS34, MACROD1, HNRNPM, STARD3, FLOT1, UQCRQ, MAPK15, FSCN2, DPH1, SLC5A6, SIRT7, TTC14, NT5C, C5orf63, SNX17, ACTR1B, STMN1, SMPD1, MYO9B, TUBGCP4, CARD8, TPM2, HOOK2, WRAP73, NPRL2, AKAP8L, REV1, HDAC3, MXD4, TRIM33, BTF3, EME1, YBX2, MAMDC4, TBC1D20, PNPLA7, MGAT4B, NOXO1, RAB3IP, RHBG, CWC15, INPP5J, SEMA4B, CASKIN2, TMX2, IRF9, HLA-A, MICAL1, HFE, UHMK1, BCL3, RPL9, TNFAIP2, RANGRF, ZNG1A, ABHD17A, SFI1, FAM50A, SH3TC1, NEIL1, RTF2, GRK2, USF2, CPNE1, HTT, NT5DC2, ATP5MC1, LFNG, IDH3B, ANKLE1, SLC52A2, TMEM116, C1orf35, DRG2, HIP1R, ELAC2, RAB24, HNRNPDL, PPFIA3, JTB, CDC42SE1, CRELD1, RBM4, LDHD, MTF2, IRF5, GATB, RPL14, PMM1, IER2, CHCHD5, KDM2B, TONSL, ISCU, RPS17, PIP5KL1, CHMP2A, ENOSF1, PLPP5, DDX18, GIGYF1, TMEM107, PCIF1, COQ10A, CFAP298, SH2B1, RETREG2, BCAM, AMZ2, RAB29, UBXN1, GORASP1, DRC4, IFT172, STXBP2, SAT2, CNBP, MAP3K12, AQR, TIMCC, CDK20, CLASRP, PRSS8, RHBDF2, CLCN2, BAP1, EIF3D, ZNF75D, RPS13, SGSM3, SCYL1, MSANTD3, PNISR, ILK, PRRC2A, EIF3B, MCAM, ERCC2, ZNF76, CD55, ZFYVE26, RNF31, AKNA, MAGED2, SF3B1, ACTR3, ECH1, ATPAF2, CSNK1G2, DPM2, TLCD3A, FOXK2, GMPPA, GDI2, BAG6, QRICH1, TMEM80, KHSRP, EIF4A1, USP11, DNAJB2, ACTG1, CYTH2, DDIT3, POLR3GL, METTL2B, KCNK7, DPF1, ATP13A1, TFPI, PRMT2, ANKHD1-EIF4EBP3, REEP4, PWWP3A, SLC2A9, HERPUD2, ASL, HPS4, POLRMT, DDR1, NDUFS3, PISD, WDR73, GNG5, RPS15A, SLC25A1, EFCAB7, KRTCAP2, MTX1, KLC3, NCAPG2, ST7L, TYMP, MAZ, AXIN1, USP15, PLEKHJ1, TOP3B, DFFB, FDX2, STK36, TCTN1, SLC25A3, SULF2, RPS28, PTGR2, EIF5A, FADS3, BRPF1, MCUB, GALE, MRRF, LTBR, P3H3, PLSCR1, LYST, ARPC3, RANBP3, TMC8, PSMF1, PPP1R35, KLK1, SAT1, FXR1, WDR19, TRIM27, YWHAB, FANCI, NAGK, HAT1, RPSA, DPP9, B4GALNT4, HLA-DOB, ZSCAN25, U2AF1L4, PML, NARS1, VPS28, COG2, MAT2B, ESPN, CAPN1, NCAPH2, RHPN1, RASL10A, TPPP3, IFT43, ARHGAP27, CLCN7, NOP56, MECR, C4orf36, STAT2, BRAT1, RUFY1, HID1, KRI1, NCLN, TMEM52, REEP5, ABCF3, PABPC1, DCTN2, PNPLA2, ABHD11, ZNF333, RPAIN, ERGIC3, PIH1D1, E4F1, PAFAH1B3, FAM219B, DENND6B, NECAP2, ST3GAL1, ANKRD11, SREK1, SLC67A1, TMEM222, COASY, TAOK2, IMPDH2, GSTZ1, PNKP, RPL3, NONO, OAZ1, HDGF, TAFAZZIN, INPPL1, CTC1, CHTOP, LONP1, PAXX, DHX30, MARS1, EML2, PDZD11, TMEM161A, WDR24, GALK1, GTPBP2, EDC4, PPIG, TIMM21, SRSF1, RPS20, POFUT2, GMIP, PSMC1, TIMM17B, RMC1, SLC20A1, RAD9A, FAF2, PSMD2, NICN1, MITD1, KAT8, ETHE1, CASP4, SRRM2, SIGMAR1, SSRP1, APBB3, PCSK7, ATXN7L2, LAMA5, PIGH, PNPT1, DPH7, CWC25, CRB3, NPHP4, SERBP1, CHRNB1, ACP2, EME2, CNOT3, CCNK, ARHGAP23, EIF3G, TMEM208, PCCB, CALM3, NDRG2, HNRNPLL, ALG10, CYP1A1, ARHGEF4, MAPKBP1, ECSIT, PAIP2, GTF2H2C, ARF1, ACBD4, CCNP, EPS8L2, FMNL1, MSLN, NAGPA, MAPK8IP3, MKRN1, NXF1, SCAMP2, VPS52, NUCLEOLIN, PPOX, CNPY3, CDK16, TRAF4, COMMD7, CARM1, TAF1C, UBE2D2, SORBS3, P4HTM, SEPTIN7, MKNK2, BRD2, CCT8, CCAR2, KCNAB3, YBX1, TMEM33, CLMN, BICDL2, ZNF446, POLE3, SLC35B1, FASN, NISCH, MAN2C1, MED17, STIP1, PRR14, RPP30, A1BG, SIVA1, CETN2, SLC44A2, IL17RC, KRT8, CKAP5, CELSR2, SRSF4, THOP1, PER1, BBS2, PAX6, AHCYL1, WDTC1, TRABD, LAMB2, KATNB1, DCAF15, APEH, ALKBH6, MED25, ATP1A3, WDR74, WDR83, MAP2K7, ATP6V0B, CDCA5, HAUS7, CDK4, UBR1, PCCA, RPL7A, TMEM191B, RPAP1, SYNE4, ID1, MROH1, ELMOD3, AFTPH, RPL28, GARIN5A, OTUD5, MCM9, GTF3C1, RUVBL2, GRN, CCDC157, PDHB, RHOF, OTUB1, AKT2, CD63, KMT5C, NCKAP5L, SLC12A4, GPATCH4, KTN1, TRIM45, COL12A1, APBA3, FSAF1, PCK2, PIGO, PSMA6, FNDC4, DEF8, ACCS, U2AF1, ACOX3, PPP1R7, HLA-B, ELOVL1, SYTL1, RPS9, TBL3, LYPD3, C8orf58, SUPT7L, UNC45A, DMAC2, KANSL2, EIF4B, CDK11A, CCDC180, LSR, RPL31, VAMP1, TAF6, GTPBP3, CELSR3, AASS, GUK1, RCCD1, PSMD13, XBP1, DENND5A, RACK1, RPL36, AKIP1, DMAP1, SOCS2, SART1, COMMD3, EPB41L2, PDCD6, POMZP3, VARS1, CNTROB, TASOR2, EGLN2, LTK, COTL1, SAFB, PLOD3, MTMR1, PRDX5, FBXL6, COX5B, BAX, ANXA4, KCNN4, PNN, DCAF11, ARFRP1, CLIP1, RPL4, DHRS1, PSMC5, ABCA2, PPM1F, RSL1D1, IK, SLC6A9, DECR2, WBP1, RNF44, RPS27L, CCDC24, TBP, FARSA, CAPG, TTC5, MED8, G6PC3, ANKS3, NAA10, TUBA1A, TMC6, COPG1, RABL6, TGFB1I1, ZBED11, YY1AP1, RPL36A, CFAP119, SSH3, NEDD8, ELP5, HCFC1R1, WDR18, PPP2R2A, CREB3L4, NME4, BTN3A1, CYB5D1, LARGE2, PLEKHN1, NME3, YJEFN3, DGCR2, KIZ, CSNK2B, KLHL21, IFI30, ANKZF1, SLC35H1, TMEM98, ZFAND2B, ZNF692, HGS, EFEMP2, BAIAP3, NEURL4, COMTD1, IBTK, CDC45, C1orf159, DDX51, UBXN6, TAMM41, TMEM138, TP53, CPSF7, OSBPL7, ZNF48, AQP3, ARHGEF16, CDC40, DHRS2, AAAS, HSPA4, PI4KA, CD151, RAD23A, PTK7, FXYD5, CEP95, SBNO2, CCDC88B, RAB4B, MYD88, AP3D1, MPV17, MLXIP, CYB5A, ACAD8, CEACAM19, E2F4, ARAP3, NT5C3B, SLC29A1, TNS2, IFT140, RTBDN, RELL2, TINF2, RANBP1, HECTD3, LRCH4, TSC2, ZSCAN2, BPTF, MAF1, MLXIPL, PKN1, PSMC4, RNF123, SLC6A8, NR2C2AP, COPS5, CSRP1, EDRF1, OST4, TIMP2, OXSM, RPS16, LSM5, SRA1, IFT27, SLC25A45, BOP1, DGKZ, ZNF7, RGL2, BDH2, KLC2, STK16, UCK1, NSUN5, CHCHD7, CFAP410, C2CD2L, NOP16, PTPRS, RBM25, ULK3, NOP2, DPY30, LSM1, IL17RB, BCL2L1, COG4, FRMD5, ACAA1, FTSJ1, ATP5MC3, FAM193B, SMARCA1, ADCK5, CYC1, NUDT5, CRTC2, CDIPT, IGSF9, ITPA, VPS51, TMEM191C, PRMT5, NPTN, DYNLL1, AKR1B1, BMAL1, MTG1, TRMU, FAHD2B, CLTCL1, ZFC3H1, DENND4B, CDC16, GNL1, RPL38, PDCD2L, ARMC10, UBL5, DGAT1, NKAPD1, COL1A1, CENATAC, ENDOV, ATG4D, ANAPC2, LCN2, POGZ, RHBDF1, UFC1, PIDD1, RBCK1, NPC1, GADD45B, LSM8, PPP1R12C, ANKRD13D, HSP90B1, NBEAL2, PITPNM1, PHKG2, MCM7, KANK1, ETV4, POLR3H, RBFOX2, MRPL53, PICALM, OSGEPL1, CERS2, SSX2IP, RPLP1, EGFL8, ADCY6, ZDHHC23, METTL17, STUB1, EPS8L1, ZSWIM8, STRN4, ADM, RNPEPL1, GAK, LDLRAP1, CRACR2B, ATG16L1, KRT15, ROMO1, GPAT2, PLXNB3, SHOX2, ZBTB35, EML3, CD276, PTGES3, ZMYM5, NFE2L1, DVL1, MYO7A, PPIA, FBF1, TTC19, DPP7, HIRIP3, PRP4K, QTRT1, PLCB2, CIAO1, ORC6, METTL23, HDLBP, ATAD3B, FLNA, CDC23, TRMT112, SETD5, THADA, PRC1, LSS, IFRD2, MRPL20, RECQL4, LZTR1, MRPS18C, CPT1C, RHOT2, COL9A3, TAF15, RBM41, CD46, ALDH3B1, SEC24C, KLF4, SHARPIN, MINK1, SNF8, ZNF276, USP8, TRIM41, GRB7, NEMF, RBMX, SRRM1, HSH2D, MYBBP1A, THAP7, TRPM4, CREBZF, RABGGTA, SELENOM, VPS16, CANT1, UQCRC1, PODXL, FHIP2B, UBA52, HMBS, LEMD2, ANKRD54, MLX, MTA1, COPS6, POLD1, GNAS, GGH, LPCAT1, PGD, CARD9, GPR108, NFKBID, BCKDK, HMGN2, PREB, NUDT22, PILRB, CIRBP, QDPR, UBE2M, ZNF383, RLIG1, PAQR6, STK11, PCNX2, CDC37, POT1, SEMA3B, TRMT1, UBXN4, DHRS13, MTA2, SPIN2B, RPS29, ZFYVE19, PRKCSH, ZNF598, RPS6KL1, FLII, RPP21, AAMP, ARHGAP33, RPS5, HAX1, MYH14, PSME1, EIF4A2, MAN2A2, NACA, PBLD, ABHD14B, SLC27A1, ZMIZ2, WAC, BRF1, TLE5, TUBA4A, ENY2, TMEM147, VAMP8, SMTN, GCDH, RAD52, GGNBP2, EIF6, B4GALT3, RPL12, MAPK12, ABCB8, EMD, CTSA, NMRAL1, NME9, ATG4B, ACTB, GLT8D1, LLGL2, NARF, BUB1B, MRPL23, LIME1, ARL2, DNAJB12, NADSYN1, NCF1, CUEDC1, TOX4, EXOSC10, ALAD, RIPOR1, HAGHL, ITGA5, ECI2, FHOD1, CSK, USP34, MOCS2, TLE2, SPINT2, PRPF39, GTF2H2, CYP27B1, HNRNPA3, AACS, PDXDC1, MOSPD3, IPO4, SPCS1, COQ8A, NSFL1C, SLC25A11, SF3A2, EEIG1, RINL, ELMO2, KRT18, DPP3, MRPL55, MYO1C, DNASE1, XPNPEP1, ACAD9, TAP1, MTUS1, TK1, ECM1, ZNF248, TAF1D, FGD3, AREL1, MVD, UBA5, JUP, CYB5R1, GNPTG, RPS15, STX10, PQBP1, GMPR2, NOSIP, ZDHHC13, RAN, OPLAH, SMPD4, NPDC1, RNF213, ARL8A, RSRC2, MLST8, ASCC2, PHB2, EXOSC8, ILF2, OVGP1, POGLUT2, TTC8, RPL23, EIF4G1, ADPRHL1, OGFOD2, DALRD3, IZUMO4, MST1R, KLHDC2, PSMB10, HSPE1, TIMELESS, DCAF13, MAP7D1, NUDT8, DUSP28, ZWINT, BBS1, RABAC1, RPL10A, GPC1, NUCB1, ALDH16A1, PHB1, WDR54, DDX41, SCRIB, RPS6KB2, CEP131, FASTK, ARL6IP4, SPAG5, B9D1, CD164L2, MRPL2, TMEM120A, SPAG4, MRPS18A, COL7A1, DNAJC11, CRELD2, ABL2, GPATCH2L, PCBP2, SMOX, IDI1, TMED9, SUPT6H, PSMA4, LIN37, RASSF7, AP2M1, IP6K2, DELE1, LRRC57, KLF6, NAA25, DHPS, TGFB1, TMEM184A, TNK1, LRRC46, SLC17A9, CIZ1, DKC1, MTMR11, HMGN1, VASP, CCNL2, ESRP2, WDR6, SPACA6, USP14, BICD2, EBNA1BP2, ILF3, TFR2, RNF40, ABCC3, PET100, TMEM218, COX7C, ABCD4, FBXW5, TCIRG1, CALCOCO1, PTBP1, IFT122, CENPV, PRAM1, DRAP1, ELAVL1, SFSWAP, USP39, CDC123, ILKAP, PA2G4, PPP1CA, VPS26C, TRAPPC2L, NSMCE1, ZNF317, NOL8, AP1M2, SETD6, MYH7B, RUSC1, EHMT2, TFAP4, TSPYL2, RPL41, MTARC2, TMEM259, ACTR10, NRBP2, FUS, FAM3A, RPL8, SCNN1A, BICD1, CLEC16A, DCLRE1B, RAVER1, PARP9, RPL13A, KDM3A, IDH3G, TECR, MAP4K1, EIF2B4, SNRNP70, TRNAU1AP, SDR39U1
Column: Data_Sheet_1.xlsx-Sup_Tab2_RI-GeneID
Caption: μg/ml of the extract, followed by RNA extraction, and RNASeq and differential gene expression (**Supplementary Table 1**)  Click here for additional data file

Paper: PMC7580256 (part 3 of 4)
